Source: Rummagene, which extracts columns of genes from supplementary tables. Genes are given as human symbols even where the study used another organism, and not in the table's order.

Genes (7): AURKA, CCND1, CCND2, CCND3, CDK2, CDK4, RB1
Column: v1.xml-Table_1-Gene_Protein

Paper: PMC7461610
